Paper: PMC6007051
Source: Rummagene, which extracts columns of genes from supplementary tables. Genes are given as human symbols even where the study used another organism, and not in the table's order.

Column: mmc1.docx-0-Symbol
Caption: Supplementary material
Genes (83): ALB, ALOX12, AOX1, APOE, ATOX1, BNIP3, CAT, CCL5, CCS, CYBB, CYGB, DHCR24, DUOX1, DUOX2, DUSP1, EPHX2, EPX, FOXM1, FTH1, GCLC, GCLM, GPX1, GPX2, GPX3, GPX4, GPX5, GPX6, GPX7, GSR, GSS, GSTP1, GSTZ1, GTF2I, HMOX1, HSPA1A, KRT1, LPO, MB, MBL2, MGST3, MPO, MPV17, MSRA, MT3, NCF1, NCF2, NOS2, NOX4, NOX5, NQO1, NUDT1, OXR1, OXSR1, PDLIM1, PNKP, PRDX1, PRDX2, PRDX3, PRDX4, PRDX5, PRDX6, PREX1, PRNP, PTGS1, PTGS2, PXDN, RNF7, SCARA3, SELENOP, SELENOS, SFTPD, SIRT2, SOD1, SOD2, SOD3, SQSTM1, SRXN1, STK25, TPO, TTN, TXN, TXNRD1, TXNRD2
